Source: Rummagene, which extracts columns of genes from supplementary tables. Genes are given as human symbols even where the study used another organism, and not in the table's order.

Genes (7): RRM2B NBEAL2 PRPH SARS2 LYST IFT74 DYSF
Column: fgene-15-1500167.nxml-TABLE_2-Gene_symbol

Genes (6): GCNA VCX3B SHROOM2 RPGR XK ZNF280C
Column: fgene-15-1500167.nxml-TABLE_3-Gene_symbol

Paper: PMC11743268
